Gene lists read by software from the paper's tables and supplementary files (Rummagene). Names were converted to human gene symbols, whatever the organism studied; row order is not kept.

Genes (38): STRAP TCF20 GPR161 TASOR2 NUDT4B CBLL1 SCAF11 GDI2 CSNK1E SEPHS1 RSBN1L IFIT5 TBC1D22A NAMPT FRS2 ANG CAND1 CTR9 NR2C1 ATF4 H1-5 MKRN1 USP15 RPL18A WASL LRRC4 FBXL13 WBP11 CCT2 CNOT2 TOB2 WNK1 GOLT1B ZBED4 ATP2B1 SLC38A2 YAF2 POLDIP3
Column: 12864_2025_12217_MOESM5_ESM.xlsx-Sheet1-Gene_name

Paper: PMC12822173
